Paper: PMC12007200
Gene lists read by software from the paper's tables and supplementary files (Rummagene). Names were converted to human gene symbols, whatever the organism studied; row order is not kept.

Column: 12967_2025_6403_MOESM2_ESM.pdf-0-Antibodies
Genes (16): CD19, CEACAM8, CD80, CD83, CD4, NCAM1, FAS, CD28, CD86, CD38, FOXP3, CD33, B3GAT1, CD27, CD8A, CD14
